Paper: PMC6525246
Source: Rummagene, which extracts columns of genes from supplementary tables. Genes are given as human symbols even where the study used another organism, and not in the table's order.

Column: 41467_2019_9979_MOESM8_ESM.xlsx-Sheet1-Supplementary_Data_5_Genes_in_targeted_gene_panel
Caption: we validated mutations in the top recurrently mutated genes using panel sequencing (Supplementary Data **5**)  Supplementary Data 5
Genes (544): RIPK1, COL2A1, LRP6, SMAD3, RASSF2, BRCA1, AFF4, HRNR, TRAIP, TRAF7, MRPS5, GABRA6, SMARCB1, GATA6, CD58, VHL, CXCR4, TGFBR2, GNAI2, DDR2, MAGI2, BRWD1, KRAS, IFI16, MTOR, EIF4G1, RAD21, FANCI, CDH2, TRAF6, MSH3, KDM5C, PHOX2B, PRDM1, CCNQ, IL13RA1, ISG15, ARID1A, MBD1, PMS2, AFDN, POLR2A, PIAS4, ADAM29, IFIH1, FCRL4, IRF2, SPOP, LRRC37A3, IL15, CDH1, PSG4, AJUBA, FANCF, C1orf116, ATRX, BPTF, MITF, HMCN1, PIK3C2G, IFIT1, TBX21, SQSTM1, RCAN2, RELN, FN1, IFI30, IFNL1, H3-3B, IFNE, ADAMTS18, RAPGEF5, IFNA2, SOX9, VDR, STAG1, GNAQ, IFT80, TSC1, BRD7, PRKCD, BCL9L, ARHGAP35, NTN4, SMAD4, IFRD2, STK11, PPP2R1A, EEF1A1, HNF4A, IL21R, IFNA14, AHNAK, NPAS3, PCED1B, MRPS31, RAF1, CXCL12, IL4R, ARFGEF2, HRAS, FLT3, JAK2, MAP3K13, IFNAR1, FAT1, IFNL2, KDR, IRF6, PTPN11, UGGT2, TAOK1, CDKN1A, IRF2BP1, MRPL30, AXIN1, OXNAD1, CSMD1, ATF6B, NDUFB9, CRYM, DCC, IRGM, IFI35, AXIN2, ERBB3, STAG2, IFNB1, DAXX, IDH2, U2AF1, IFITM2, SOS2, SP110, SNX31, JAK1, TCF7L2, MSH2, RASA2, ARID1B, NIPBL, IRF9, BCOR, ITGA9, CDKN1B, IL20RA, KLF6, BRAF, KIT, MEN1, SMAD2, ATP2A2, BAZ2B, CDKN2C, FAS, ZBTB20, RIGI, EBI3, SPEN, PCDHGA1, TDRD9, SF3B1, NTRK2, LFNG, TP53BP1, PPIAL4G, MAP2K2, KCNQ3, TNFRSF1A, KMT2D, BCL11A, PRG4, STAT3, NFATC4, AKT1, FSIP1, RGS3, IL6, MED23, SETBP1, B2M, POLQ, ROBO1, EYS, XBP1, APC, IL2RG, IL5RA, IFI44L, MAP3K5, RPS27, PBRM1, CHD6, RASA1, SMARCA4, WDR12, IFNA6, IL10RA, ASXL1, PYHIN1, PALB2, GATAD1, PER1, SOX2, HBD, RAD51C, HDLBP, VIM, CD274, BUB1B, FGFR2, IRF5, MRTFA, MAP3K4, FBXW7, TCF4, FAT2, MRPL33, CHD9, CD1D, TRERF1, CASP8, XRN1, CCND2, PDGFRA, PTEN, FANCC, ZNF831, ARHGAP29, SETD2, FOXA1, SPRED1, IFNK, FANCD2, WNK1, FANCE, PLCB1, TLR4, DOCK2, CD48, IFNA5, ALPK1, MSR1, PPP6C, IFNGR2, CNOT9, F3, KEAP1, ARHGAP21, IFITM1, ZFP36L2, IL6R, IFIT3, IFNW1, IFIT2, TET2, TTN, CTCF, DNAJC11, IFNAR2, NUGGC, PIK3C2B, ERCC4, IL11RA, MED12, AKAP9, F5, POT1, TJP2, IFIT1B, CBLB, IFI6, NFE2L2, GRB2, RUNX1, CRTC3, SOS1, CREB3, DLG2, MECOM, FANCG, CREBBP, RET, CDC27, CDKN2B, EIF2AK3, BCLAF1, OR2Y1, PAK3, ZNF638, PRDM2, POLR2B, PLCG1, STAT1, SERPINB3, MDM4, CRLF2, COL6A3, IRF1, AHCTF1, PPM1B, MYC, ACVR2A, PIK3CA, ERBB4, DDX3X, TPTE2, RBM10, GRIN2A, LZTR1, ASPM, ITSN1, ERCC2, TGIF1, ELF3, LNPEP, GPS2, IFI27, EP300, PTPRB, RB1, PTPRK, MLLT11, SUFU, IFRD1, HYDIN, FOXA2, NCOR1, NUP210L, CREB1, AKT3, EPHA3, RNF43, FGFR3, IFI44, WASF3, MPL, COL9A2, NOTCH3, UBC, PHF6, IRF3, LEPR, ELAVL4, DICER1, MAX, GNAS, BAP1, CUX1, SPTA1, ANKRD35, TBC1D3B, OLFML2B, PREX2, IL36A, ACVR1B, NKX2-1, SOCS3, TRPA1, IL12B, CBFB, AQR, GNA11, CLCC1, IKBKG, KNSTRN, AKT2, IFNA8, MAP3K1, ABL1, NRAS, CDK6, MET, KLF4, USP9X, CHEK2, IKBKB, ERBB2, NUP98, ATP1B4, KAT6A, MYB, IFNG, ROS1, CDK12, AOX1, DNAH17, SYK, SIRPB1, DNMT3A, RAC1, OXA1L, IL20RB, CDK8, FOXP1, MYCN, KMT2C, ATR, BRCA2, CSF2RA, SOCS1, IRF2BP2, CEP290, ITGA4, H3-3A, SLC27A3, NKX3-1, IL2RB, SOX10, BLM, EMG1, MAP3K9, CELA3B, WHR1, FOXL2, ESR1, UBR5, IL9R, IL10RB, QKI, RPL5, ACD, SLIT2, ADAR, PRKAR1A, NF1, FRYL, IL7R, CDX2, CHD3, FUBP1, HNF1A, MYCL, CYLD, USP6, CXCL10, MLH1, MAP2K1, CNTFR, JUN, CIC, NOTCH1, ARID2, IL12A, BCL2L12, NOTCH4, CDKN2A, SMARCD1, PCDHA2, TMEM216, IFNA1, PIK3CB, EIF4G3, NFIB, PSME1, PIK3R1, SVEP1, MFNG, MUC17, IL31RA, TBX3, ARHGEF2, BMPR2, KEL, FANCA, AR, IRS2, TACC1, PTGS1, POM121, AMER1, ASXL2, NUTM1, SYNE1, PCDH18, ACAN, NOTCH2, EGFR, STAT4, CSF3R, CNOT3, MAP2K4, PCBP1, MX1, EZH2, SMO, COL1A1, IL22RA2, MDM2, CAMTA1, PTCH1, TM2D1, PIAS1, CDK4, LRPPRC, NBPF10, COL11A1, ANK3, RANBP17, STAT2, PCDHB12, ROBO2, CTNNB1, LSAMP, GATA3, IREB2, ATM, KDM6A, FGFR4, FCRL1, IDH1, IRF4, TRRAP, TBL1XR1, TPTE, WT1, H3-5, IFNLR1, KMT2E, RHOA, IFNGR1, ZFX, IL3RA, TSC2, IFNA4, IRF7, OAS1, ALK, EHHADH, FGFR1, NF2, HDAC9, CCND1, SEC24D, IRF8, TP53, CCDC28A, POLE, PAX5, TCF12, BCL3, IFNA21, ECT2L, MAGEC3

Column: 41467_2019_9979_MOESM6_ESM.xlsx-Supp_Table_3-Unnamed_1
Caption: discovery tools: IntOGen and dNdScv to detect potential driver genes in our adnexal tumor cohort1**3**  Supplementary Data 3
Genes (6): DNMT3A, BCOR, TP53, CYLD, PIK3R1, ALPK1

Column: 41467_2019_9979_MOESM5_ESM.xlsx-Supp_table_2a-Gene_Name
Caption: DNA-sequencing data from the 5**2**  Supplementary Data 2
Genes (1011): OR13C9, TGM6, RNPEP, ALK, SLCO6A1, SLC18B1, PDLIM7, GLG1, PIH1D1, NWD2, HDAC6, NTRK3, ANKRD52, OR1M1, RCOR3, IFNA1, EEF1D, OR4K5, SLC17A6, TSHZ2, BRINP2, BIK, ZFP36L1, SSTR4, INTU, KCNC3, BRMS1, CFAP61, PSMA5, ACSL4, BTBD16, ACOT4, CUX1, RANBP17, USP53, DAXX, CRB2, H4C4, KLC1, CCDC144A, TTC23, LRRFIP2, ODAD1, FGD5, TRPM4, TDRD10, CLCN5, CENPF, ATP2B3, TBC1D9B, USP24, KRT80, NAALADL2, SYNE2, MINDY3, TTN, ASGR1, ADTRP, ELOVL1, DLG2, BATF2, EGFR, DOCK1, AHSG, MUC17, HMX3, POM121L2, ACP3, MAGEB6, RPL10L, SUN2, FITM2, PARP1, AHDC1, OR5B3, PIK3C2B, CLTC, NUP210L, CLEC4F, TCEAL2, EEIG1, ZSCAN10, NANOGNB, MYC, ERICH3, CCDC136, COL12A1, MUC13, GALNT9, MET, VPS41, NLN, CYP3A7, AGO2, TSPAN12, PLCXD3, RAD23A, KLK12, PRRC2C, BICRA, BRDT, ADA, SEPTIN7, WDR6, TTC21B, LCORL, LILRB1, TTBK2, FANCM, CROT, PCSK5, PVRIG, SLC16A8, PCDHAC2, FBRS, CHMP1A, KIAA1210, TICRR, CHRM3, CCDC166, NAA20, JAK2, MYOM1, LAMB4, PLPPR3, DLG5, TLN2, MIDN, KIAA0825, C11orf21, MOB1A, PCDHB5, DNM3, CNOT12, ARMC3, CTNND1, CHST8, LPA, DDX60L, UBXN2B, ONECUT2, ROPN1L, OR5A2, RAI1, WDFY4, DNMT1, PUF60, TPR, FSHR, OR7D2, MYO18A, BCL2L2-PABPN1, RNF17, THSD4, C10orf120, ZNF395, OTOP2, TUBD1, ZNF653, SLC39A3, ADAMTS2, PADI1, MPP1, TANC2, NLRP8, LACTB, MLIP, TNFRSF11B, EVC2, PHC2, SPEF2, PCGF3, SERTAD2, GALT, ABCC11, NEK4, CPNE4, CLDN19, KCTD17, NLRP10, CDC73, COL7A1, RELN, PPP2R2A, PNLIPRP1, PUM2, EARS2, ZNF519, ARHGAP24, NXPH4, RBBP6, SIGLEC11, ASXL2, NAE1, ATG2B, NR3C2, HERC4, MASTL, FBXW11, KDM2B, CRYM, GPNMB, MYF5, RNF19A, STK36, LAMA2, BDH1, CRACR2A, SCAF11, FAM193A, NECAB1, ARHGEF10, SALL3, AHRR, OR5P3, DKK1, SLC30A6, AKAP3, LANCL2, TPCN1, MSH4, TACC2, IL18RAP, HUWE1, CD163, CSF3R, TSPAN18, P2RY2, NOTUM, TP53I13, MAT2B, AKT1, POLE, SSTR5, EGR1, SAYSD1, DEPDC7, PLCB3, RNF152, MPV17, EPS15L1, KPNA6, SLC39A6, CACNA1F, SPEG, FASTKD2, MAPK12, DCHS2, TMPRSS2, TCF4, ATCAY, KLHL2, PTEN, EHBP1L1, MYO1B, SRGAP1, KLK15, DMWD, UGT8, HMMR, APBB3, COL3A1, ANKRD36C, OR2F1, SLC7A2, VWA5B2, L3MBTL3, SLC8A3, VRTN, SUCO, KSR2, ATP4A, LRP1, HAS3, PPP1R12C, ACCSL, MNS1, TFAP2E, NUMA1, TNR, GRIA3, PDE12, GOSR2, OR5J2, MYO7B, NYNRIN, AMPD1, SIGLEC7, FILIP1L, MRPS9, CYP4F22, UBE3B, NLRP3, TKTL2, ZNF701, SMTN, ANKH, NLRP5, IBTK, MGAT4C, CD300LB, ELFN2, EPHA7, MAP2K5, OPA3, MPHOSPH9, DBT, RNF121, MYO15A, PHACTR3, MEGF8, RPL13, CDC50A, PTPRJ, DENND5A, GPRASP1, CRACD, COL11A1, UNC80, INTS3, SLC4A10, NLRP9, MAP2K3, E2F7, C14orf93, GPC1, ITGA2B, TENT4A, FLNB, ZNF276, ZNF480, DUOXA1, DNAH17, TRIM71, TANC1, OR11H4, PIK3CG, CLMP, VARS1, MFHAS1, SLC39A12, LFNG, ALOX15, NR1I2, HS3ST4, CYFIP2, NOLC1, SLC25A43, ZNF780B, SNAPC3, SHOX2, ARHGEF28, KIF23, ST6GALNAC1, EIF5B, TMEM87A, RPAP1, USP54, FOXN4, MEGF10, LRRC70, INSRR, CHADL, TRIM65, SCFD2, TLX3, TNN, XIRP2, KIAA1958, ARHGAP17, C19orf73, PXDNL, B4GALT1, PTCD2, DVL1, KRTAP13-4, ZCRB1, TSHZ1, ADGRG5, PALB2, LOXHD1, TECRL, ADAMTS14, UGGT2, ANKRD30A, TGM7, AKR1C1, PSG5, ITGA1, GNL1, CDH4, JOSD2, ABCD1, SHROOM2, GPR174, DST, CLCN2, ZUP1, OR5L1, IVNS1ABP, KIF1A, DDX46, DHX38, MS4A2, STX3, KIRREL1, ORC1, ZNF679, TGM3, LRCH3, RALYL, ARL1, SLC12A6, ITGB8, F13B, PRRC2B, KDM3B, PCDHA9, BICRAL, IFT54, IFT80, U2AF1, IQSEC1, GAREM2, NYAP2, MSR1, SLC2A12, SLC10A1, SPG7, HHLA1, ADGRV1, ATP1A4, OIT3, ATM, BIRC6, PNPLA7, MYH10, KANSL3, STARD13, SHROOM4, BTBD2, IRS4, TTC3, NCAM1, ZBTB7B, TAS1R1, DLGAP5, OSR2, PPIP5K2, IL2RG, OR7G2, ZCCHC3, MAGEE1, CCDC50, OBI1, COL5A1, TAF1D, BBX, CCDC141, PRH1, AFM, FOLH1, FOXD3, RNF34, FREM3, ZNF714, FASN, GTF3C1, PTPRR, RXFP1, KCNH8, MAGEC3, NISCH, UBAC1, KIF4A, RASGRF1, RFX7, FASTKD1, UBE3C, SLC35F4, OR2C3, ARHGAP35, ASB6, SPAG7, NOP53, RASSF5, CCR5, CYP4F2, ERVMER34-1, STAP2, DHX8, UACA, STK24, SLITRK2, PRAMEF20, TMEM161B, TCEANC, CREBBP, ZNF91, SLC34A2, NCK1, WHR1, SUPT16H, MAGIX, GABRG1, JRKL, TAF1, ELP2, KIF24, ARFGAP1, MED13, MAP1A, BBOF1, PRDM1, USP2, GYS2, MROH8, CARD14, TBX3, NUBP2, TNFAIP1, CUBN, PAPPA, CYLD, TUBGCP2, CELSR2, PPP3CA, C6, NKX2-8, TNRC6C, LIG1, ABAT, NIFK, THBS1, RIN2, ST7L, TRRAP, VPS39, DUS2, SYT3, CSMD3, PLXNB1, OR8H1, SSH1, RASGRP4, PCDHB12, ARSF, AKAP7, AMER3, CAPZA3, SUSD3, HMGCL, SSX1, ZNF606, UBR5, HBA2, ITGB4, MAST4, PCDH17, GUCY1A1, SH3PXD2B, SPIRE1, MLLT10, CD320, KMT2C, UNC79, SP100, RBMS2, FBP2, HLA-DQA2, LMO7, TTF1, NPHP4, CYTH3, UNC5D, KCNA4, PLEK, DAB2IP, VPS13A, ITGA10, PHETA1, SLC4A7, CYP11B1, TP53, SRSF3, UBE3A, POFUT2, OPCML, E2F8, CSMD1, MACF1, KIF27, H4C6, NONO, LRRTM4, APOBEC3A, EML3, DBNL, ZNF419, ING1, COLEC12, TBC1D13, MCTP1, TNS3, GLRA2, SSX2IP, PCDHA3, CDKN2C, BCOR, FAT2, ZNF90, DCC, ZNF267, CCSER2, KLHL7, ATRN, TFAP2C, PDILT, ATP6V1C2, KRT72, MPDZ, GAN, LPIN1, CLTCL1, PEX14, MYO16, STAT1, TEX11, GAPVD1, ILKAP, IPO11, RXRB, BACH1, RAP1B, ARSA, ZNF85, ADGB, ZBTB9, ASCC3, DLGAP3, MALRD1, GRK5, EIF3B, ZKSCAN4, IFRD1, CRTC2, ZNF721, MAS1, SLC38A11, ZNF208, ARPP21, U2SURP, CTSE, BCORL1, NUTM1, SAMD12, SCN10A, L1TD1, NUP160, ALG8, LRIT1, KMT2E, KLHL30, CIART, CARMIL3, SACK1B, SETD7, YTHDF3, GPR22, ADAM29, SALL2, OR9G1, COPS3, DYNC1H1, VIT, GUCY1B1, TBX10, MAP4K2, HEPACAM2, ABCA13, PLPP7, NRAS, PPARGC1B, WDR5, FLG, FAM171A2, PAPPA2, MORN5, DSG4, APOBEC3F, NOTCH2, SP140, UBR3, PSAP, KRTAP10-9, CD1D, ERG, TXLNA, UNC13C, IL7R, SYNJ1, ISOC1, COLGALT1, F5, IPO9, COL16A1, SPTAN1, BIRC5, SPHKAP, SPTA1, HECTD4, TNFRSF10D, PUS1, ICAM5, CXCL13, RHNO1, KCNK12, PODXL2, CDH13, DNAH12, PAPSS1, URGCP, CSMD2, EHMT1, PRLR, NOX1, AGPS, GCC1, BRWD3, PTGER4, CNBD1, ARHGAP27, INCENP, PCDHGA3, ADAM19, TCF3, TNFAIP2, GRIK2, SIRT7, PRR16, ZBTB10, CUZD1, GAB4, CHID1, FRK, ST18, PTK2B, IDO1, OTOF, LYN, RYR2, NR2C2, KLHL1, FAM184B, SLC26A7, CFAP65, ALPK1, TNK2, JCAD, SLC22A25, NOXRED1, EPHA8, PRDM2, SYNPO, DNMT3A, HMCN1, MADD, CRYBG3, FBXO38, ANKRD17, RXYLT1, SMG8, USP34, ZP4, NRK, SRGAP3, GABPA, CHD5, ZBTB48, KIAA1549, NAV3, MBD2, CRB1, CYP2C9, LRP1B, TRMT9B, MYH6, MRGPRX4, GFPT1, E4F1, SLC67A2, PFKL, MEFV, LIAT1, CENATAC, SYNRG, DTNA, MKRN3, THOC2, SUCLG2, ST6GALNAC6, SPP1, NOL7, HELZ, GK, NWD1, CTNNA3, SEMA6B, SLC10A6, KIF15, RIMKLB, MLF2, P2RX7, OPN4, TLR8, HIVEP3, ESPNL, C9orf40, TUBB8, EVI2B, CHFR, PIK3R6, PPP1R12B, PRPF39, MYH8, MMP15, GPR50, FAM81A, CCDC91, POLQ, ATF7, AADACL3, TDRD9, OR4P4, ART5, C4orf50, DNAH2, ADGRG2, KIF2B, KARS1, GPAM, CDCA7L, PLEKHH1, BRWD1, ZNF786, SUN1, STARD7, DCAF7, RRAGA, EIF4G2, TRPM1, CEP41, ADGRL3, FAM117B, PIK3CA, ZNF727, SMC4, CPSF2, GALNTL6, SLCO1C1, ZNF573, FAABTP, POLR2A, SPAG17, POM121C, NEO1, SNX17, SLFN5, PHKB, CIMIP2A, C1orf115, ANKRD11, ABCB8, CTCFL, TYK2, MVK, AGAP1, ABTB3, TXK, ALPI, OGFR, KCNG4, SVEP1, LRRC8B, NOTCH1, RFPL2, C2CD4C, TCHP, CAPN13, UNC93A, ABCE1, CDK9, SMPD3, WDR75, SLC14A2, CHST5, SET, ZBTB40, TAS2R4, MRGPRE, PITRM1, STXBP5L, ITM2C, FAM219B, USH1C, ZDBF2, AXL, ZNF729, COL4A2, PHYH, APC2, ALPG, LRTM3, ARHGAP21, C22orf31, BRPF1, ABCA1, HIVEP1, PPARGC1A, SLC39A10, PTCH1, OR52I2, SYNE3, RTCA, ALDOA, GNPTAB, CDKL5, ASCL2, PIGU, SPATC1, TAL1, CHRM5, ZBTB45, DLAT, IDO2, COL14A1, GALNT15, MAEL, PDE4D, BTBD19, CFHR4, ZNF141, LAMC1, CCND1, SPATA7, MKLN1, CARD10, SKA3, SASH1, USP11, UBA6, JMJD1C, COX8C, OSTC, KMT5B, ADCY8, H1-8, COL20A1, SLC17A3, BAZ2A, KCNJ5, PASK, SIRPG, NFRKB, ZYG11A, FN1, C18orf63, TPTE, RAB26, SSBP2, DDX5, ESPL1, RIMBP2, PI4K2B, CLK2, KMT2D, PANK4, NBAS, PCDH15, MRPL22, ZNF429, FGF16, DNAH1, OR2T8, PAGE5, MAN1A2, APLP2, SMARCAD1, HECTD1, RASSF3, EIF2B3, OR51E2, ROS1, ATP11B, LIN54, TNFAIP6, SGCZ, MAP1LC3B, ANKAR, CDH2, METAP1, ACOT2, FFAR4, OR51D1, KHDRBS3, TRA2B, BSN, ELL, DECR2, SPG11, CCDC172

Column: 41467_2019_9979_MOESM5_ESM.xlsx-Supp_table_2b-Gene_Name
Caption: DNA-sequencing data from the 5**2**  Supplementary Data 2
Genes (197): PAK2, SPATA31G1, KLRC3, IRF2BPL, MTIF3, CELA3B, BCL10, FAM194C, C1orf116, PHACTR2, ELAVL4, DUSP9, ANKRD36C, VCP, GOLGA6L2, EPRS1, ARRB1, SLC51A, SPATA31E1, MINDY2, DAB2IP, ESYT2, LATS1, ATAD2, GAS2L3, RAB40AL, NTNG2, ZSWIM6, HK3, ACTN2, HABP2, GOLGA2, TTBK2, DNAAF4, IRX3, SLC23A2, FHOD3, CTCFL, SHC1, PREX1, TP53, RUFY2, MATCAP2, PABPC1, PHC1, USP35, HYDIN, NIPBL, PLK1, CYLD, POR, BCL11B, BAX, POLD3, PICK1, NFE2L2, ANKRD11, ARID1B, KRTAP4-6, TRPC5, TRPM5, LGI2, BSG, GPR37L1, CEBPZ, LYPD3, RUFY3, COL27A1, ARHGAP35, SPTA1, ASF1A, NOC3L, SVIL, SH3TC1, RASGRP3, MZF1, PKD1L1, RANBP2, CACNA1I, TRPS1, PRG4, ATF6B, CAMTA1, ZNF148, APEX1, ICE1, TBC1D31, SIAH2, PRB1, HLA-DRB1, BMP2K, B4GALNT4, CCDC121, FBXO32, COL14A1, MUC12, NOTCH4, TMEM177, PHF8, PTGDS, NBPF10, PRRT2, SORL1, MIDEAS, DBNDD2, SPANXN5, DNAJC11, CFAP52, TM2D1, ZNF611, FBXW12, LAMB1, IFITM3, RASGRP4, XPOT, RFC1, TYRO3, DAPK1, ARHGAP23, ZFP36L2, MCM8, TECPR2, PCDHB8, RP1L1, KDM3B, HTT, ZNF185, TENT4A, RMDN3, MMP24, ACP4, ZNF160, TBL1Y, CLNK, DDX43, POU4F1, ST14, FPGS, GRIN1, NDUFC2, KDM4C, ZBTB34, CDV3, CACNA1D, EEF1AKMT2, SAPCD2, SETD1A, CHERP, LILRB1, DPYSL2, PYGB, CPED1, IQSEC2, ZCWPW2, ADAMTS18, COPS5, DNAH7, ALDH3B1, HSD3B1, YLPM1, NCOR1, OLFML2B, ZNF600, SUSD2, ZNF469, RAB24, DMXL1, EN1, PIK3R1, CD93, FAM193A, IRX6, ANGPT2, PHOX2B, GPR158, HOXA2, NDUFAF6, AR, SSC5D, SACK1H, PHACTR1, SLC27A3, SCAF4, KRTAP4-5, TMEM132D, ADGRA3, HUWE1, BCOR, TIMELESS, ANKRD35, MNX1, BAP1, MDN1, GHDC, PMS2, NALF2, GPATCH1

Column: 41467_2019_9979_MOESM5_ESM.xlsx-Supp_table_2c-Terget_Gene
Caption: DNA-sequencing data from the 5**2**  Supplementary Data 2
Genes (33): NOTCH1, SPTA1, PLCL2, FMC1-LUC7L2, ARHGAP33, TERT, SRCIN1, SAT1, OVCH1, SLC25A23, MYH8, STK25, MPRIP, SPRN, LIMA1, DPP6, COL11A1, DNMT3A, NKIRAS2, ABCB8, GLG1, CYLD, TUBB2B, HMCN1, DLEU7, CCNI, C3orf49, UNC79, NDUFA10, NRDC, MRPS25, SARDH, GABRA5

Column: 41467_2019_9979_MOESM5_ESM.xlsx-Supp_table_2e-Gene
Caption: DNA-sequencing data from the 5**2**  Supplementary Data 2
Genes (5): CYLD, PEX14, CRB2, BFAR, FAT4

Column: 41467_2019_9979_MOESM5_ESM.xlsx-Supp_table_2f-Gene
Caption: DNA-sequencing data from the 5**2**  Supplementary Data 2
Genes (13): ALG9, DSP, H6PD, ROR2, KCNH2, PTEN, KCNE1, CYB5R3, FAT4, NAGLU, AKAP9, APOA1, NSD1
